Paper: PMC10028971
Gene lists read by software from the paper's tables and supplementary files (Rummagene). Names were converted to human gene symbols, whatever the organism studied; row order is not kept.

Column: media-2.xlsx-Table_S9_Candidate_population-s-GENE
Caption: included as 1000GP trios, and 6 samples from the Genome In a Bottle project (**Supplementary Tables 1**)
Genes (136): ABCA8 ABHD2 ACOXL ADCY5 ADGRB2 ANKAR ANKRD44 AP4S1 ARHGAP10 ARID5B ARSB ASTN2 AVL9 BCAS3 BDH1 BMPER C10orf90 CA10 CAB39L CABIN1 CACNA1I CAPZB CATSPERB CATSPERE CDA CDC42BPA CDC42EP3 CDC5L CDH18 CENPP CMTM4 CNTNAP2 COL23A1 CPNE8 CTTNBP2 DACT2 DAPK2 DCC DCDC1 DENND1A DMAC1 DNAAF10 DRC8 DTNB EDIL3 EMC3 ESRRG ETFA FAF1 FBXL17 FBXO42 FER FLNB FLVCR1 FNIP2 FOXP1 FRAS1 GAB2 GALNT17 HP1BP3 IL5RA IMMP2L ITGB1 ITPRID1 KATNA1 KIF17 LEF1 LINGO2 LOXL2 LPIN2 LRP1B LRRC75A LYST MAEA MALRD1 MAP3K2 MCTP1 MED28 MEF2C MICAL2 MTFR1L NDUFA6 NEGR1 NFIA NKAIN1 NLGN1 NPAS1 PAM PARVB PDGFC PHACTR1 PIWIL3 PLCB1 PRKCA PTGER3 PTPRM RAB3C RASAL2 RBM19 RBMS3 RGS18 RGS6 RIOX2 RNF130 SCN10A SFXN4 SHPK SIK3 SLC6A20 SLCO6A1 SMG6 SMIM45 SNRK SPON1 STRN3 TBC1D12 TBC1D13 TCERG1L TDRD9 TENM2 TMEM94 TP53BP2 TRPC4 TSPAN9 TYR UFSP2 USP36 VWA5B1 VWA8 WDHD1 WRN XKR6 YAP1 ZNF616 ZNF618 ZNF845

Column: media-2.xlsx-Table_S13_Significant_eTRs_in_A-Unnamed_3
Caption: included as 1000GP trios, and 6 samples from the Genome In a Bottle project (**Supplementary Tables 1**)
Genes (142): ABCA12 ACTA2 ADK AFAP1L2 AQR ARHGEF19 ARL5B ATP8B4 B3GALNT2 B4GALT1 BCL2A1 BRK1 BSG CAMP CAPZB CD151 CENPQ CENPU CKLF COA7 CPT1C CRYZ CSTB CTSK CTSW DARS1 DDX51 DDX59 DKK2 DRC9 DUS3L DUSP14 ENTPD1 ENTPD2 ERAP1 ERAP2 FAHD1 FAM13B FDXR FIBP FIS1 FOXK1 FRMPD1 GINM1 GPM6A GPR146 GPR155 GSTO1 GTF2H5 HABP4 HDHD2 HDHD5 HEBP2 HIP1R HLA-DQA1 HLA-DQB1 HLA-DQB2 JAGN1 KIF1B KLK1 KLKB1 LHPP MB21D2 MDGA1 METTL27 MFSD11 MMUT MPC2 MRI1 MRPL39 MRPL54 MRPL58 MRPS7 MRTO4 MYBL2 MZT1 NARF NDUFB1 NIPAL2 NME1-NME2 NMRAL1 NR2F6 NSA2 NUDT13 NUDT18 NUDT2 NUDT7 OAT ORMDL3 PAK4 PALD1 PHETA1 PLA2G4C PM20D2 PNMA8A POU5F1 PPIL3 RAPGEFL1 RFFL RHBDF2 RHPN1 RING1 RPIA RPL8 RPS11 RTL6 SEMA5A SERPINB10 SETD9 SH2B3 SIRAL2 SLC27A5 SLC8A1 SLFN5 SMCO4 SMPD2 SOCS3 SPATC1L STX10 SWAP70 SWI5 TCF19 THNSL2 TIMM10 TK2 TMEM204 TRAK1 TRAM2 TRIM63 TTC38 TXNL4A UACA UROS UTP25 XRRA1 ZC3HAV1L ZFP30 ZFP57 ZNF266 ZNF391 ZNF79 ZSWIM7
